Paper: PMC11250594
Gene lists read by software from the paper's tables and supplementary files (Rummagene). Names were converted to human gene symbols, whatever the organism studied; row order is not kept.

Column: Table_1.xlsx-Sheet1-Unnamed_0
Genes (5): MTM1 SQLE CLTCL1 EDIL3 MLH1

Column: Table_2.xlsx-Sheet1-Unnamed_4
Genes (232): CORO6 HS2ST1 LMO2 RBPMS MTDH MAP3K5 TRAP1 OGT ATM CD37 FAM162A PROCR DDX21 CTSO PTPN1 CEBPA PCDHB7 CTNNBIP1 FCGR2B MXI1 RNF34 PML GSS DDX24 BAG5 CPAP WDR1 EIF4E3 TRH IER3 ATP6V0D1 TSPYL2 MLH1 MT1A SIRT1 HSPE1 TAC4 CPA6 ACTB FUCA1 ATG4A CXCR4 NPC2 UQCRB ARHGAP25 CMKLR1 MAF NUBP1 G6PD RAI14 TNFRSF9 PDGFD ARHGEF2 PTGIS MMD PGD ERCC2 DNM1L PLEKHF1 ME1 GPD1 COL5A2 EVI2B TCEA3 MT1G MFN2 PHB1 SLC39A8 RHBDL2 SLC38A5 RFX3 CLTCL1 ANXA8 CHMP4C ACO2 CDK1 DKK1 SEMA4D P4HA1 APBB1IP ASPA DPP4 NUDT16 GPX4 DLX1 CD70 UAP1 EYA2 CSTF2 EGFR PLXNB1 PPP3CB EFNA1 GNPDA2 FYRD1 LRRC1 GBP1 CRIP1 ATG7 BAK1 TIAL1 SCARA5 IGF2BP2 S100A6 C3AR1 ATF4 GSDMA CBS PDK2 FTL RP2 DLG4 ZNF292 GFAP DLL1 LOX OGDH RBM34 IGF2 TRIM32 TPM2 CSNK2B FTO APLNR SLC24A4 LACTB SDC3 GALNT14 ACADVL PROSER2 PGF CASP6 EIF4A1 MYC MUC1 GZMA MAML3 TYROBP WARS1 PGAM1 STAT4 SOCS1 BTBD10 MAFF STC2 USP11 EPS8 UHRF2 PREB NUDT11 MRTFA SQLE PSMC4 HMOX1 MAGEA3 PLD3 PEBP1 JAG2 EHMT2 REM1 GABRD BAMBI CASP1 BNIP3L INSR CORT BMAL1 KCNJ15 ERCC4 RAD23A MAPK1 FATE1 MEF2C TGFBR1 IGF2BP1 STOML2 TERT CDK3 DCN PRKACB TRIP6 MYCT1 CKLF HLA-B STAT5A MTF2 CLEC5A RPS3 ALDH7A1 FTH1 HSBP1 GLCE SNX2 PPARG OGA CD86 ANXA5 LRP1 PFKFB2 COL13A1 ADH5 S100A3 BCL10 OPTN ALOX15B PDK1 CGREF1 SLC7A7 EGLN1 TNFRSF1A KIF25 PGM3 LANCL3 PEF1 SLC5A3 WTAP ACSS2 S100A13 MPP7 MYO6 EVX1 UNC5B PLCD3 ADAR PSMD10 ARPC5 GPI RPL37A MBTPS2 HILPDA BNIP3 FOLR1
